Paper: PMC12009882
Source: Rummagene, which extracts columns of genes from supplementary tables. Genes are given as human symbols even where the study used another organism, and not in the table's order.

Column: Data_Sheet_1.xlsx-Table_S1-Supplementary_Table_1_DEGs_identified_in_the_substantia_nigra_with_threshold_P_value_0_05
Genes (272): KIAA0319 ROBO2 RET MYH11 NUDT11 OR7A5 GRIA1 VSNL1 ANGPT1 SLCO4A1 OLFM3 BEX1 GPRASP1 RDH12 ZNF81 SV2C BRDT SDC1 TRIM36 TRPC6 VAV3 RSPO2 RAP1GAP2 ZNRD2 UBB VRK1 NPR1 P2RX7 TUBB3 TMEM35A SV2A CP REEP1 CDH19 EIF1AY SEMA3E MID1IP1 ANKZF1 PAN2 TPBG EN1 PTPRN SUSD4 PCSK1 FA2H NPTX2 CNIH3 JCHAIN PTPN20 PPARGC1A TSPAN13 NTSR1 HSPB1 CHGB SV2B SMPX SLC13A1 CD22 SYT1 LBH DEPDC1B GAP43 CUX2 ALDH1A1 NAP1L2 DLD EPHA5 NSG1 PLP2 ATP6V0E2 SYNGR3 UGT8 MAN2A1 GABRB1 DCSTAMP KCNJ2 GUCY1B1 MAGEL2 PLN BFSP1 FCGR3B CADPS2 TMEM140 HAPLN2 DDX25 PLPP2 CYP27A1 AZGP1 SNAP91 STXBP1 PPBP DLL3 DHDDS CHSY3 TMEM255A FGGY AKR1C3 L1CAM CDH1 LRP2 ERC2 STMN2 RBM4B GFRA1 FGF9 CSRNP3 NELL2 RIMBP2 NMNAT2 GOT1 CACNA2D2 APOH EVI2B PTGDR RPH3A FABP7 CFH SLIT1 MED6 TBC1D19 LCK PIN1 SYT17 LRRN3 KCND3 ABCA8 ANK1 CD69 PID1 NKX2-2 NSG2 SLC31A2 PRELP CXCL2 PCDH8 SOWAHA FOXA1 TAGLN NPY NEFH NRIP3 HSPA6 INA CYP27C1 RFK SUSD1 NR4A2 FABP6 BDNF DDX3Y S100A4 SCN3B INHBE RGS4 PSEN2 NUDT2 H1-2 SCN2A TUBA4A FTHL17 SLC4A3 CDK5R2 KCNJ6 PRSS21 CRH PPFIA2 PDGFRB DRD2 NRXN3 GAGE1 RCAN2 CBLN1 SLC2A13 HSPA1L FAT2 SUN2 SLC8A2 KLHL1 TET1 HSPA2 GRP CADPS IQGAP1 SHISAL1 DOK6 GBE1 AGTR1 FGR SERPINA10 SCG2 RALYL SNX10 GABBR2 CLSTN2 SLC35D3 BCL2A1 TAC1 STAG1 HSPA1B GPR26 S100A12 KDM5D FGF13 PLPPR4 BOK KLHL13 CCK FRYL SLCO2A1 AMPH RCAN3 SIAH3 SLC10A4 MBD6 DAPL1 PTPRN2 SLC25A12 RIMS3 GNG3 DDC ACOT7 GYS2 NEFL TTR CDKN1C ELAVL2 ATP8A2 MPPED2 SLC6A3 INPP5D TH NDRG4 FKBP1B NETO2 SIRT4 CAV1 PIP5K1B ADH1B MLLT11 CDH8 PBX1 SRD5A1 SMIM29 CACNA1G TBC1D9 P2RX5 CNTN6 KLK6 LRRC49 RBKS MATN3 DLK1 PRKAR2B UNC13C CPSF1 CTSK SULT4A1 INSM1 NCAPG AP1G2 TUBB2A LRRC1 EBF3 EDIL3 MYL9 PABPN1 AXIN1 SLC18A2 SEZ6L H2AC6 TUBB4B DENR

Column: Data_Sheet_1.xlsx-Table_S4-Supplementary_Table_4_Key_genes_and_the_associated_KEGG_pathways_in_the_substantia_nigra
Genes (170): GABBR2 SLC6A3 CSRNP3 NRIP3 CFH VRK1 FOXA1 MPPED2 PIP5K1B NAP1L2 MAN2A1 GFRA1 NUDT11 ACOT7 INPP5D TRPC6 CUX2 PTPRN ANK1 TUBB3 CADPS TMEM35A RIMBP2 PBX1 UGT8 NRXN3 SLCO4A1 REEP1 TSPAN13 SCN2A TH GOT1 SYT1 SLC25A12 SLIT1 SNX10 FKBP1B INA GRIA1 PID1 CDH8 DLL3 EPHA5 SDC1 RBM4B CNTN6 PAN2 SV2A PCSK1 RALYL TAGLN SV2C STMN2 SMPX SULT4A1 MATN3 SLC18A2 PTPN20 TUBB2A EN1 ABCA8 NETO2 SUSD4 PCDH8 PRELP MLLT11 CAV1 SCN3B LRP2 NTSR1 TMEM140 S100A4 TBC1D9 AZGP1 HSPA1L GAP43 AKR1C3 NR4A2 PLPPR4 VAV3 RET FRYL NPTX2 CDKN1C RPH3A FABP6 FABP7 FGGY GRP CADPS2 NSG1 DENR SYT17 CBLN1 SCG2 RFK SRD5A1 INSM1 TBC1D19 ANGPT1 LBH VSNL1 KIAA0319 ELAVL2 AGTR1 CCK CYP27A1 BEX1 GBE1 NMNAT2 RGS4 ERC2 P2RX5 LRRN3 BDNF BFSP1 NELL2 AMPH CHGB GPRASP1 CLSTN2 CACNA2D2 RIMS3 SUN2 TUBA4A SLC4A3 CDK5R2 FGR STXBP1 ATP8A2 FA2H FGF13 RCAN2 PPFIA2 CNIH3 PTPRN2 NEFH S100A12 GABRB1 KCNJ6 DDX25 L1CAM PSEN2 SYNGR3 LRRC49 FGF9 TMEM255A MAGEL2 RAP1GAP2 P2RX7 NEFL SNAP91 PLPP2 HSPA2 SEZ6L TAC1 RBKS AXIN1 DDC DLK1 NDRG4 OR7A5 TPBG KCND3 MID1IP1 DRD2 SV2B ADH1B GNG3 NCAPG

Column: Data_Sheet_1.xlsx-Table_S6-Supplementary_Table_6_DEGs_identified_in_the_blood_with_threshold_P_value_0_05
Genes (187): GPT CEACAM8 ETV2 ZBTB38 EREG OSCAR SLC25A20 GALR3 CSF3R PPEF2 CHST7 IFI44L CAPN2 CD247 RHOH CEBPD KLKB1 CMAS LPL GIT1 ABCD2 KLRC4 PTPRK ACACA CORIN KAZN KRT23 ZBTB33 VPREB3 KRT3 TUBB2A ARG1 CFD TENM1 NME8 ENPP7 RNF19B NOL7 LARP6 BTN1A1 SST PRKACB INAFM1 CLIC2 EIF1AY AKR1C4 ARHGAP12 ADGRG3 SCAI SEMA3C ZMYM1 HBE1 SLC35G2 HBD SLCO4C1 EFHD2 ITK SCN3A OASL BMX RPL27A SYCP2 G6PD RAP2A PRR14 AK5 NR1H2 ELOVL4 CCR9 KCNA2 PLA2G7 C2CD2 FHIT ABHD5 GLRX5 NINJ1 H1-10 SLC22A31 OAS3 HOXB9 ZNF354A DDO SNCA RNF24 ID3 CYP1B1 ANP32B AZU1 DNTT IRS2 BTNL3 GAL3ST4 IFT57 MT-ND6 PTGDS NUAK1 EPS8L2 TENT5C LRRN3 BCL11B LSP1 MPHOSPH8 ADAMTS5 CST7 MMP9 PDE5A SOCS7 NEUROD4 NKX1-1 SDHAF3 CD7 RNASE4 TRAK2 PTPN13 MAGEA2B ZNF652 KRT20 GPR18 RPL38 NPW PCDHB13 ZYX EEIG1 CEP295 HELLS H3C2 ENC1 GPR68 SLC15A3 PLEKHN1 FOS FXYD2 COL4A5 ACTN4 SOWAHC TXLNA TCN1 CCT2 HLA-DQA1 EPB41L3 COL4A1 ZNF281 COPE CORO2B ZFAND1 VAMP2 MCF2L2 ALYREF FKBP5 SPRY1 SLC38A4 SPINK2 MVB12A ANKRD11 CYSLTR2 RPS4Y1 PTPN20 TCL1A RPS11 PRKCD KDM5D IL18R1 ZKSCAN8 FKBP9 PURG FXYD6-FXYD2 DOCK10 STAP1 DSP PIP4K2A ATP6V0E2 CASP8AP2 ESS2 RBM38 S100A11 SPI1 LILRA5 FER BANK1 CRLF1 TMEM204 HPCAL4 KRT1 NELL2 AHNAK2 CFP IFI27
